Source: Rummagene, which extracts columns of genes from supplementary tables. Genes are given as human symbols even where the study used another organism, and not in the table's order.

Genes (16): ABCA1 ABCB11 ABCC3 ABCC4 ABCG5 CYP27A1 CYP7A1 CYP8B1 FGFR4 HMGCR HMGCS1 NR0B2 NR1I2 SCARB1 SLC10A1 SLC10A2
Column: v1.xml-Table_1-Gene

Genes (12): ABCA1 ABCC3 ABCC4 ABCG5 FGFR4 HMGCR HMGCS1 NPC1L1 NR0B2 NR1I2 SLC10A2 SLC13A1
Column: v1.xml-Table_2-Gene

Paper: PMC3575595
